Paper: PMC11433895
Gene lists read by software from the paper's tables and supplementary files (Rummagene). Names were converted to human gene symbols, whatever the organism studied; row order is not kept.

Column: NRR-20-779.nxml-Table_1-Chemokine_receptor; NRR-20-779.nxml-Table_1-Intervention_target
Genes (7): CCR2, CCR4, CCR5, CX3CR1, CXCR3, CXCR4, CXCR6
